Source: Rummagene, which extracts columns of genes from supplementary tables. Genes are given as human symbols even where the study used another organism, and not in the table's order.

Genes (13): RPS15, RPS16, RPS17, RPS18, RPS19, RPS20, RPS21, RPS23, RPS24, RPS25, RPS26, RPS27, RPS28
Column: 40279_2023_1986_MOESM1_ESM.pdf-9-S29

Genes (13): RPS16, RPS17, RPS18, RPS19, RPS20, RPS21, RPS23, RPS24, RPS25, RPS26, RPS27, RPS28, RPS29
Column: 40279_2023_1986_MOESM1_ESM.pdf-14-S30

Genes (16): FAU, RPS13, RPS15, RPS16, RPS17, RPS18, RPS19, RPS20, RPS21, RPS23, RPS24, RPS25, RPS26, RPS27, RPS28, RPS29
Column: 40279_2023_1986_MOESM1_ESM.pdf-18-S31

Paper: PMC11052788
